Source: Rummagene, which extracts columns of genes from supplementary tables. Genes are given as human symbols even where the study used another organism, and not in the table's order.

Genes (192): CNNM2, MAP1LC3B, BTF3L4, SZRD1, PUS7L, ZFP37, SPEN, HSF2, RAB7A, ANKRD30BL, CDKN2C, ZNF649, DDX17, ZNF585B, CDC42BPA, ZNF287, ZXDA, AGBL5, PLPP3, EMB, TRIM27, STRBP, SEC22B, CFAP20DC, MYO1D, ZNF227, URI1, ZNF350, ZNF300, CCDC174, MTRR, POGLUT1, PSMB5, ZBTB18, LYRM1, PRIM2, METTL3, TCP11L1, OR4C46, TOMM40L, HEPACAM2, BCAR3, JUN, TBX18, SHLD1, SCAND3, MRPS23, MAP10, SLC22A23, ZNF157, TARS3, NOP53, SLX4IP, SOX4, PRR14, ADAMTS1, ZNF230, ZNF175, PDE4DIP, RACK1, ERC1, DHX32, GPR137, PTMA, ZNF81, DPP9, MORF4L1, CHIC1, SLMAP, TOR1A, CDC27, BSCL2, DAGLA, SERTM1, HSF2BP, ZNF585A, PPARD, TM9SF4, DICER1, ZNF577, SNX16, ZNF223, ALG10B, ZNF484, DOP1B, UQCRFS1, FBXO28, DCC, OR11H12, ZNF234, PREPL, CDK5RAP2, HCFC1, POTEA, SPIN4, FAM89A, OR4A5, CCDC124, LEMD2, NELFA, RUMY4, KHDRBS2, TRIM7, ZNF184, ZNF536, USP31, ABLIM1, EFNA5, DYNC2I2, ATG4B, IPO11, FIZ1, LCOR, TBCE, INTS9, SPRY4, MDM4, PKIB, VPS35L, SCYL3, ZNF260, DGCR6, NAPEPLD, MTMR8, EPHA3, H4C8, EEF2K, LRP3, TPTE, PSEN2, STRIP1, ZNF716, DHX37, SELENOV, ZNF92, FARSA, ZP4, CCT8L2, SRBD1, GALNT2, SENP5, TRIO, CXXC1, ACAD10, TRIM49B, DLX3, MAMDC2, ZNF615, CTNNA3, FZD3, ZNF614, MB, METTL26, SPACA5, FOXD4L5, TPGS1, PTBP1, ZFP30, ZNF793, PRXL2A, RHOU, NR3C1, XPO6, NAA11, PRKCSH, TRIM48, RPL13A, ZNF226, ALG10, KRTAP11-1, WDR74, LRRC41, AUTS2, TNFSF11, HCN1, ZNF613, DEFB115, POLR3E, IMP4, CENPC, DAXX, C1D, ROCK1, HNRNPA2B1, ST7, TXNDC15, SPRY3, CRADD, CWH43, AKT1S1, ZNF284, UFD1
Column: 13073_2024_1339_MOESM3_ESM.xlsx-Table_S5_ChIP-seq_HEK293T-Unnamed_10

Genes (816): FZD7, PNISR, PLEKHA2, C7orf25, ATP13A1, BSCL2, DDB1, PAFAH1B1, GATA6, CALR3, UBXN8, NUTF2, UBC, NFE2L1, AMOTL2, ASPRV1, MAP2K7, INO80, JUP, RRP15, EPC1, GDF11, SLC22A31, SSBP3, NOB1, CDH1, HNRNPH1, CSDE1, UNCX, SOX12, LAMP1, STX10, PTBP1, EIF1, MRPL50, HMGA1, EXOSC7, ALOXE3, DTX1, PAGR1, UQCC4, UBA2, ZMAT4, MAP2K5, CDK5, TMTC3, H4C14, SLIRP, ZFHX3, CSRNP1, HPN, FBN3, MDC1, HLA-A, PPP1R15A, NDUFA7, ZFYVE1, FASTK, AGTRAP, MAT2A, PREX1, ZFAT, WDTC1, TOR1AIP1, RPL14, RPL10A, RBM39, TINF2, G3BP2, DYRK1B, TNS1, SRCAP, TOB1, LTA4H, SREK1, KCNC3, PCBP4, CCDC8, PIGU, MAN2C1, EGR1, YWHAG, DUS2, CRYGS, RPL3, CDK12, EMC6, LYL1, RPL35A, MRPL1, ENTREP3, QRICH1, SLC13A2, FGFR1, XRRA1, NDOR1, BABAM1, SPACA6, SH3PXD2A, WNT7B, MTFP1, CNR1, RAB1A, SP140, PCNT, NFIX, SPG11, ROR2, REXO2, DRG2, XKR6, RNF44, AP1G1, ADNP, LUC7L, H4C12, PTPRF, BCAR3, PTP4A2, GART, SMIM12, TBC1D9, USP5, RXRB, DLGAP3, COPA, IRX5, UNC13A, HTRA2, OXSR1, MLLT6, LIN28A, RPL6, SRSF7, TMEM39A, SULF1, ZNF316, MRPS2, SIRT2, SHB, EXOSC6, NFKBIL1, LARS1, MPC2, JADE1, RARA, ARV1, ZC3H18, CNPY1, YY1, ZNF740, TIAL1, KDM3A, ESRP2, GAN, MAP3K10, POU4F2, RAMAC, CHCT1, MCL1, FTSJ3, JADE2, CPSF1, IRX3, LETM2, AMT, ATF7IP, CTU1, SPIN2B, HAS3, POLG2, NPM1, NCDN, ONECUT3, FOXH1, CENPT, PIM1, PTRH1, SOX13, PHC2, SOX21, RPGRIP1L, PLPBP, DARS2, CREBL2, TRAK1, MAX, TBC1D16, HEXIM1, GPR37L1, CALCOCO1, SFI1, PFDN6, TMED10, MYORG, ELF1, KNSTRN, CTDSP1, RRS1, CLTC, VRTN, MACF1, MDH1, ZNF704, GNAI2, IFRD2, CCND1, CLEC11A, MRPL42, NAGK, PRKCSH, CBX5, EBNA1BP2, ARF1, COX5A, MID1, PHF23, RPS24, TRIP4, EEF2, THOC1, BTBD9, LRCH4, GMPR2, ADAM17, ZBTB26, DLG4, PARK7, C17orf75, RPS6, SYT3, ZNF423, TRIR, GARIN5A, CCNK, RPL22, UBE2G1, FSCN2, EWSR1, NOLC1, CBX7, SEZ6, CLHC1, PSMB5, CNOT4, RPS27, SETDB1, TMED9, HOXD11, C11orf98, TBKBP1, AAK1, C2CD2L, CSTF1, SSBP4, CIC, EIF4G2, POLG, ISY1-RAB43, CXXC1, IFFO2, CFDP1, UFC1, YWHAE, WNK1, ZNF467, SHF, DDX23, SFXN2, ADGRL1, MTF2, POLR1F, ZNF638, SPRED1, CAMK2N1, SNTB2, TELO2, TOMM40L, NT5C2, PRMT7, AP2B1, ELP6, FHL3, TBX20, KMT2D, APEH, RASGRP2, CUL9, NT5DC2, SERBP1, SMPD3, VPS51, BTRC, JOSD2, CDK5RAP2, INAVA, SLC25A3, TGIF1, USP21, DNMT3B, FGF4, DEDD, EHMT2, CNTNAP1, KLF9, FOS, TCF25, UBE2L3, SF3B3, TOE1, DDIT4, AARS2, FAU, SCAF1, H1-1, TSNAXIP1, TBCE, ZNF777, MAP1S, SNAI1, PRRT4, HCFC1, DPAGT1, PRPSAP1, RPL23A, DPF1, NBR1, ABCB8, SAMM50, TEAD1, TACC2, SP7, GLIPR2, TOP3A, TMEM131, HNRNPA2B1, WIPF2, ANGPTL6, ERCC1, IL17RD, EIF5A, FREM2, SPRED3, SLC39A3, TRAF4, USB1, RBX1, ZCCHC8, CFL1, ELF2, FOXF1, PLK3, SOX1, FBLIM1, HAUS2, BRD2, ACTG1, RPTOR, TMEM132B, ATP5MC2, CLDN23, FASN, MYO10, DYNC2I2, ADRB3, INSL3, PSMB2, AGO1, WDR7, LRRC41, SARS1, POMC, TUBB, CRLF1, MANF, ASXL1, TCF7L1, JUND, MMP25, GPR137, CDX1, PPRC1, DOK5, PNPLA6, SNAPC3, FARSA, STC2, NUFIP2, FSCN1, HOOK2, MED25, ZNF449, CTDSP2, PRDM11, MFF, UBAP2, MDK, MYH10, TTC17, TYW3, WBP2, CEP97, KAT6B, CDKN1C, TOP3B, ZNF524, LMNA, PPP4R3A, CAPN15, CABP7, CLCN3, ZBTB17, FN1, SART3, ALDH1L2, BRF2, PTPN14, ZNF518A, PDGFA, ST3GAL2, EBF3, C16orf86, SREK1IP1, CCDC167, UBN2, SIPA1L3, TATDN3, GTPBP2, PTCH1, ZFX, SPAG7, ATF4, ALG12, DAAM1, ZNF444, ZNF668, SLC15A1, CHERP, SZRD1, HSPBP1, SLC68A1, LAMTOR2, RPS7, PALM2AKAP2, NOSIP, SERTAD4, ALG8, SIX2, ZCWPW1, RPS19, HUNK, PARP2, AFF1, YTHDF3, MIGA1, TBCA, NSFL1C, TYW5, ERP44, TRIM71, PNRC1, RPL12, HDGF, CELSR3, NAV1, RBM47, TRPT1, TMEM170A, CNOT1, GRAMD2A, ARID5B, RPL4, INTS9, TM9SF4, N4BP2L2, MYMX, URM1, ATXN7L2, CPEB4, BLCAP, RRAGD, PCDHGC4, FEM1B, URI1, LTBP4, HES1, CCDC59, CALM1, ZNF646, SCRIB, ZFP37, HES5, CNNM2, MRPL57, KIF13A, ZC3H4, IGDCC3, KLLN, PLEC, NAPEPLD, EIF4A1, SUMF1, TMEM101, DHX32, C2CD3, BTG2, CTNNA3, HPS5, ZNF629, POLR2A, TXNDC15, TMEM200B, KLHDC3, UBE2V1, AP2M1, KHDC4, PPP6C, SF3A3, HNRNPC, VMA22, ATXN2L, SDCCAG8, MEA1, CALR, RACGAP1, PTK7, KLF10, CCDC117, PTMA, SEMA5B, ZC3H6, BBC3, DOLK, RAD23A, ZBED5, C11orf58, PET100, KDM5B, KAT6A, SLC25A44, RUBCN, AGRN, RAB11A, EDEM3, IER2, SKIC8, EIF2B4, CASC3, AMDHD2, POU5F1, NID2, ARK2C, OPRD1, TRIM8, ZNF205, PIPOX, GRK7, GPBP1, PHF8, TRAF7, H2BC18, KDR, OTUB1, HSPA8, PLA2G6, ZBTB37, WDR75, UBXN2A, ADNP2, GET3, SP6, MNT, RASA4B, ESRP1, TSR1, WDR25, DEPTOR, ZNF703, ZC3HC1, AJUBA, H1-5, HSP90AA1, NRL, CDK6, SMAD4, DAB1, H4C1, ERH, PEMT, PDIA5, KAT7, PITX1, FNTB, ELOVL6, SRSF3, RAVER1, SNX5, PTGER1, TMEM209, CECR2, SCD, ZNF219, PIAS1, SALL1, CCDC191, ZCCHC3, COPS3, MPZL3, NOTCH2, H3-3B, MRPL52, ZNF787, SHOC2, RAB28, DFFB, NACA, WDR33, FAM120B, RMND1, TRMO, EIF4B, SWT1, LMX1B, ERAL1, TZMP1, ABHD8, CRTC2, USP10, KRABD2, CILP2, EGR3, TUBA1A, SRSF2, ZBED6, MT3, RPL8, EMG1, RPL27, FAT1, PPP1R12B, RPS3, SRC, PPP1R7, IGF2BP1, NR3C1, TNRC6A, SLC38A7, WIZ, RAX, IFT38, MRPL44, CIPC, PAFAH2, HDLBP, ZBTB7B, ZFP30, FTL, IRS2, PPP2CA, ATP6V1B2, CTDNEP1, GAPDH, PTPRN2, ISL2, SHANK3, VCPIP1, DGAT1, RPL11, SP1, TSC1, MYL6, FOXRED1, PRCC, TMEM94, SGF29, HLA-DMA, RPL28, KIF20A, GAD1, SPRY2, TEAD2, KIFC3, UBE2N, POLRMT, HAGH, LCORL, TRIM41, PRKACA, MZF1, DIPK1B, PA2G4, KCNJ9, AIP, PNRC2, HSF4, SLC25A4, WDR43, UBALD2, FAM53C, ZNF493, HNRNPF, PFKM, TRAP1, ZBTB8B, NUDT21, RAI1, LRRC3C, FAM193B, SKOR1, HNRNPUL1, GALK2, NHSL3, KLHL20, H1-2, RARG, PHF13, CSNK1G2, SPHK2, NCOR2, ZNF48, USP48, ADGRB2, ZIC4, RALBP1, LDB1, MSI1, SP4, BAHD1, BICD2, ISLR2, TACO1, CAMTA1, SEC23B, CDKN2AIP, DDX17, HAPLN4, LEFTY2, CCDC163, UPF1, SCN5A, PIERCE2, CYB561D2, RANGAP1, IPPK, CAMKMT, HOMER3, MARCHF8, ARNT, KLF12, NKIRAS1, ESRRB, FIS1, PPP1R21, FOXD4L3, GSE1, SURF1, TRMT2A, OTX1, HNRNPU, KMT2B, CDCA5, SF3B2, ATXN10, RCOR2, RBM5, TFAP2A, VPS37D, RFX1, EIF2S2, PLXDC1, WDR59, WDR6, MCF2L, PISD, CRKL, RPS12, CNOT10, PRDX1, HBP1, NUDCD1, ZNF532, PACC1, TXNL4B, MGRN1, IFRD1, CDC26, MYO18A, CRTC1, METTL23, GABPB2, TRIM3, SLC2A3, ISYNA1, ZNF710, CLCN6, BCL7B, LHX5, FUT9, YIPF2, TRAK2, SLX4IP, HMGXB4, ALG3, SF1, GUCA2A, MAZ, MRPS18B, TUBGCP6, FBXL18, NDRG3, TIMM21, HPCA, GSPT1, H2AX, STARD10, DDIT4L
Column: 13073_2024_1339_MOESM3_ESM.xlsx-Table_S6_ChIP-seq_Mm_ES-Unnamed_10

Genes (8): NAPEPLD, HNRNPA2B1, GPR137, NR3C1, TOMM40L, LRRC41, CTNNA3, DYNC2I2
Column: 13073_2024_1339_MOESM3_ESM.xlsx-Table_S7_DEGs_vs_ChIP-seq-Unnamed_3

Genes (10): PRR14, CDC27, USP31, SCYL3, LYRM1, EFNA5, MAP1LC3B, ZNF175, SLC22A23, ST7
Column: 13073_2024_1339_MOESM3_ESM.xlsx-Table_S7_DEGs_vs_ChIP-seq-Unnamed_4

Genes (17): INTS9, FARSA, SLX4IP, PTBP1, URI1, PSMB5, DHX32, BSCL2, PTMA, ZFP30, BCAR3, PRKCSH, HCFC1, TBCE, TXNDC15, CXXC1, TM9SF4
Column: 13073_2024_1339_MOESM3_ESM.xlsx-Table_S7_DEGs_vs_ChIP-seq-Unnamed_5

Genes (22): ABLIM1, EPHA3, HSF2BP, ERC1, SRBD1, ZNF536, TPGS1, SPRY4, CDC42BPA, C1D, SHLD1, SERTM1, SLMAP, CCDC124, NELFA, LRP3, DPP9, PDE4DIP, TOR1A, MYO1D, PREPL, LEMD2
Column: 13073_2024_1339_MOESM3_ESM.xlsx-Table_S7_DEGs_vs_ChIP-seq-Unnamed_6

Genes (25): WDR74, JUN, HSF2, FZD3, RPL13A, ZNF577, MTRR, PLPP3, DAGLA, PRIM2, ZNF300, ZNF649, DLX3, TRIM27, IPO11, CRADD, RACK1, ADAMTS1, EMB, METTL3, STRIP1, DAXX, SOX4, VPS35L, STRBP
Column: 13073_2024_1339_MOESM3_ESM.xlsx-Table_S7_DEGs_vs_ChIP-seq-Unnamed_7

Genes (76): SP1, KIF20A, PREX1, HNRNPU, CSRNP1, UBC, HSPA8, ZNF710, IRX5, LTA4H, FSCN1, FZD7, VPS37D, ESRP2, OTUB1, ZNF423, RBM5, LDB1, WBP2, SRSF7, ZNF646, ZNF638, IFFO2, RPL14, AGO1, THOC1, EXOSC7, RBM47, AMDHD2, ISL2, TBC1D16, HAGH, FHL3, GPBP1, EDEM3, ZBED5, CAMK2N1, NFE2L1, SNAI1, NAV1, C2CD2L, MGRN1, TUBB, MYO18A, SOX13, LMNA, EIF4B, FNTB, SRCAP, GSE1, PNISR, ZNF205, ZBTB17, ARNT, ATXN2L, SETDB1, PIPOX, ARV1, KIFC3, MDK, BTG2, PRKACA, ST3GAL2, AGTRAP, GAN, FBLIM1, TRAF4, RPS7, JUP, FN1, RRS1, MYH10, ELP6, NOTCH2, HNRNPC, CNOT10
Column: 13073_2024_1339_MOESM3_ESM.xlsx-Table_S7_DEGs_vs_ChIP-seq-Unnamed_8

Genes (105): ZNF613, HCN1, ZNF230, NOP53, SCAND3, SNX16, ZNF614, DEFB115, LCOR, FIZ1, DCC, ZP4, CCT8L2, MRPS23, NAA11, FOXD4L5, ZXDA, POTEA, DGCR6, ZNF227, ZNF223, TRIM49B, ZNF226, ZNF585A, MORF4L1, ALG10B, XPO6, RHOU, ZNF284, OR4C46, AKT1S1, TRIM7, TCP11L1, PRXL2A, DICER1, SEC22B, PSEN2, METTL26, OR4A5, POLR3E, SENP5, KRTAP11-1, TARS3, ZNF81, AGBL5, ZNF585B, HEPACAM2, ZBTB18, ZNF157, PPARD, SPIN4, ZNF92, ZNF184, ZNF350, ZNF287, MB, EEF2K, TBX18, ATG4B, CFAP20DC, ALG10, SPRY3, H4C8, PUS7L, CHIC1, MAP10, MDM4, TRIO, ZNF793, CDKN2C, SPACA5, ROCK1, MAMDC2, SPEN, FAM89A, DOP1B, ZNF260, TRIM48, CWH43, ZNF484, OR11H12, BTF3L4, CCDC174, MTMR8, ZNF234, RUMY4, KHDRBS2, AUTS2, ZNF716, RAB7A, TNFSF11, UFD1, TPTE, CENPC, PKIB, DHX37, UQCRFS1, ZNF615, IMP4, ANKRD30BL, FBXO28, ACAD10, POGLUT1, GALNT2, SELENOV
Column: 13073_2024_1339_MOESM3_ESM.xlsx-Table_S7_DEGs_vs_ChIP-seq-Unnamed_9

Genes (134): MAP1S, MDH1, ELF2, IFT38, RAVER1, MYL6, TOP3B, KDM5B, ALG12, IER2, RAB1A, TRPT1, TOR1AIP1, TRAK2, CNOT4, SURF1, FASN, SLC39A3, FAU, PFKM, SP4, UBALD2, SF3B2, MSI1, DUS2, TBKBP1, TMEM209, GAD1, IL17RD, ATF7IP, IRX3, MAP3K10, SWT1, KMT2D, TMTC3, VPS51, PHF8, H1-2, ZCWPW1, MRPL57, GSPT1, PLK3, ADAM17, NFKBIL1, RARA, GET3, FOXF1, RAI1, PISD, PAGR1, TRAK1, IPPK, H2AX, TEAD1, MRPS18B, SERTAD4, WDR33, MAP2K7, TRMT2A, OPRD1, UBXN2A, MMP25, OXSR1, NCOR2, HOXD11, CDCA5, TMED9, UQCC4, HDLBP, EGR1, NAGK, POLR1F, EIF2S2, EGR3, SLC38A7, PNPLA6, PPP1R15A, NUTF2, CSNK1G2, TMEM170A, WIZ, PPP1R12B, PEMT, POLRMT, LARS1, CECR2, RNF44, WDR75, CLCN3, RARG, IRS2, ATP13A1, MAZ, AP2B1, SNTB2, PDIA5, ZC3HC1, EEF2, SGF29, CLTC, CHERP, SHANK3, FOXRED1, BBC3, ACTG1, DIPK1B, TMEM131, MLLT6, NT5DC2, TRIM8, JUND, ZC3H18, LAMP1, SPRED3, CFL1, MRPS2, SPRY2, ZNF668, SRC, MAT2A, FOS, PITX1, FGFR1, UPF1, BLCAP, PTK7, JADE1, PIAS1, TELO2, AAK1, RANGAP1, ISYNA1, TATDN3, SCRIB
Column: 13073_2024_1339_MOESM3_ESM.xlsx-Table_S7_DEGs_vs_ChIP-seq-Unnamed_10

Genes (148): ALDH1L2, TNS1, CILP2, INAVA, RPL6, NUDCD1, CCDC117, PRPSAP1, SLC25A3, WDR25, PPP4R3A, TMED10, TMEM94, APEH, GMPR2, PARP2, PTCH1, RBM39, RMND1, EIF1, CDC26, TACC2, RPL23A, YWHAE, USP21, HEXIM1, TFAP2A, CPEB4, ZNF704, RPS12, TINF2, KCNC3, SP6, PLA2G6, PDGFA, YY1, DDIT4, HLA-DMA, RPL12, TOB1, EBNA1BP2, RAB11A, HSP90AA1, TMEM132B, SHF, RPS27, H3-3B, CSDE1, ZNF467, MCL1, SERBP1, TBCA, UBA2, ATXN10, ELOVL6, ERAL1, SRSF3, N4BP2L2, RPL3, NACA, SCD, CCNK, NOLC1, RAMAC, TXNL4B, HUNK, SF3A3, BTBD9, NPM1, DAB1, CDK12, POLG, PHC2, ERP44, RPS24, GABPB2, ZNF316, FAM120B, ZNF48, MRPL50, USB1, RPL27, RXRB, ZMAT4, RPL10A, CAMTA1, DLG4, RASGRP2, EWSR1, STC2, LETM2, KDR, PRRT4, DYRK1B, RPS6, GART, AGRN, PAFAH2, URM1, ZBTB26, KLHDC3, TSR1, DAAM1, ZBTB7B, CIPC, HNRNPF, PCBP4, C2CD3, EHMT2, TRMO, RPTOR, ERH, PLEC, CNTNAP1, RCOR2, KRABD2, SEZ6, TNRC6A, RPS3, ZCCHC3, PA2G4, TSC1, LRCH4, PHF13, COPS3, PTPRN2, HES5, TRIM3, PPP6C, AARS2, SNAPC3, AP1G1, SREK1, PFDN6, RPL8, HAUS2, DTX1, SYT3, TOE1, DDB1, WDTC1, PLPBP, SLIRP, PPP2CA, STARD10, ZFHX3, GDF11, SNX5
Column: 13073_2024_1339_MOESM3_ESM.xlsx-Table_S7_DEGs_vs_ChIP-seq-Unnamed_11

Genes (428): NSFL1C, PPRC1, ARK2C, CUL9, EIF4A1, WIPF2, PTPRF, NUDT21, AP2M1, SFI1, CDK5, DPAGT1, SF1, HMGXB4, LAMTOR2, PCNT, CAMKMT, CABP7, PLXDC1, EMC6, INO80, EIF4G2, SEC23B, CLHC1, DRG2, NBR1, HOOK2, HOMER3, AIP, HDGF, PET100, FTSJ3, SHOC2, RPL11, XKR6, CDK6, ZNF444, CLCN6, MIGA1, KAT6B, HES1, KAT7, CBX7, SRSF2, MRPL44, MRPL1, SIX2, DOLK, ZC3H4, SALL1, SCAF1, FBXL18, TTC17, CENPT, ATF4, MDC1, FAM193B, NRL, QRICH1, WDR7, ABCB8, BRF2, PSMB2, UBE2G1, FAM53C, ALG3, MAP2K5, PIM1, ASXL1, ENTREP3, CCND1, MEA1, DDX23, SMPD3, PTPN14, CALR, FOXD4L3, GTPBP2, MARCHF8, TMEM39A, SAMM50, POLR2A, WNK1, SH3PXD2A, CCDC167, ZCCHC8, SUMF1, VMA22, MYMX, CYB561D2, NDOR1, NCDN, PPP1R7, UBE2N, TUBGCP6, MNT, ZNF524, ZBTB8B, ALOXE3, IGDCC3, HSF4, ONECUT3, RALBP1, LCORL, UFC1, DEDD, ZC3H6, SP7, YTHDF3, CEP97, ZNF518A, UNC13A, CHCT1, ZFX, SART3, LMX1B, WDR59, TOP3A, ATP6V1B2, FIS1, USP5, MT3, PHF23, VRTN, RFX1, H4C14, KLHL20, ZNF740, HSPBP1, BCL7B, MID1, TRAF7, LUC7L, TMEM101, H1-5, DARS2, TBC1D9, ABHD8, DFFB, SLC25A44, NOSIP, CBX5, CREBL2, ARID5B, LYL1, DDIT4L, DPF1, ZNF449, SF3B3, ZNF532, SP140, EBF3, USP10, MAN2C1, NHSL3, SLC22A31, C16orf86, KLLN, CPSF1, GALK2, ADGRL1, HNRNPH1, SLC25A4, HAS3, GATA6, WNT7B, GRAMD2A, MFF, HLA-A, LHX5, ZNF629, PTRH1, TBX20, KLF9, FTL, C7orf25, RRAGD, GLIPR2, PNRC2, CASC3, AMT, ZFAT, KLF12, UBE2L3, SREK1IP1, PRCC, FOXH1, CNOT1, IFRD1, C11orf58, POLG2, SPIN2B, AMOTL2, HTRA2, SLC2A3, UBN2, SFXN2, TZMP1, TUBA1A, ZNF703, GRK7, NOB1, KNSTRN, DOK5, HPCA, PRDM11, PRMT7, EIF2B4, SIRT2, CDH1, ZBTB37, ZFYVE1, SPRED1, CTDSP1, TIAL1, CCDC191, GARIN5A, DNMT3B, FSCN2, TCF7L1, FBN3, MRPL52, SOX21, CTDSP2, YIPF2, RACGAP1, RBX1, POMC, MCF2L, BTRC, H4C12, HBP1, SLC13A2, EIF5A, CFDP1, CRTC2, HNRNPUL1, SMIM12, SLC68A1, PIGU, EXOSC6, VCPIP1, RUBCN, MAX, FUT9, CCDC8, PIERCE2, DGAT1, RASA4B, SCN5A, FASTK, GAPDH, ATXN7L2, RPL28, AJUBA, TSNAXIP1, CRYGS, NFIX, CLEC11A, NDUFA7, RAD23A, TYW5, EMG1, METTL23, SULF1, LTBP4, CTDNEP1, RPGRIP1L, FAT1, CTU1, CDX1, PTP4A2, RAX, FEM1B, WDR6, POU4F2, KDM3A, ZNF787, KLF10, MANF, PTGER1, C17orf75, PNRC1, ESRRB, TIMM21, CALM1, MPC2, PCDHGC4, LIN28A, EPC1, HAPLN4, CCDC163, INSL3, REXO2, SEMA5B, YWHAG, SPG11, RPL22, BABAM1, KAT6A, ADNP, TACO1, SHB, IGF2BP1, CELSR3, SARS1, ZIC4, CRTC1, UNCX, FGF4, RPS19, KCNJ9, ATP5MC2, MZF1, SDCCAG8, MTF2, USP48, NDRG3, TRIM71, CALCOCO1, MTFP1, ERCC1, CRKL, MRPL42, UBE2V1, PRDX1, PARK7, STX10, LRRC3C, HPS5, COPA, SKOR1, SPAG7, SPACA6, WDR43, ADGRB2, ASPRV1, SMAD4, ZNF777, PALM2AKAP2, PAFAH1B1, KHDC4, SSBP4, MED25, TGIF1, XRRA1, PPP1R21, H1-1, CNR1, PLEKHA2, ELF1, KIF13A, RPL4, TCF25, ESRP1, RRP15, SSBP3, HPN, HMGA1, FREM2, CCDC59, UBXN8, ADRB3, RAB28, SKIC8, BRD2, ANGPTL6, SPHK2, DLGAP3, JOSD2, NKIRAS1, CIC, ZNF493, ROR2, GNAI2, ZNF219, MYO10, POU5F1, CDKN1C, CLDN23, CRLF1, CNPY1, AFF1, PACC1, G3BP2, TRIP4, UBAP2, IFRD2, LEFTY2, MYORG, CDKN2AIP, CALR3, SIPA1L3, ADNP2, GUCA2A, NT5C2, BAHD1, ALG8, TMEM200B, COX5A, JADE2, DEPTOR, SOX12, TRIM41, MPZL3, KMT2B, ARF1, TEAD2, GPR37L1, SLC15A1, NID2, NUFIP2, H2BC18, ISLR2, OTX1, TRAP1, ZBED6, TYW3, MACF1, BICD2, ISY1-RAB43, C11orf98, CSTF1, H4C1, CAPN15, TRIR, SOX1, RPL35A
Column: 13073_2024_1339_MOESM3_ESM.xlsx-Table_S7_DEGs_vs_ChIP-seq-Unnamed_12

Genes (1131): TRIM24, NOS2, MPHOSPH9, SYNJ2BP, RAI14, BCL11B, SYT2, SCYL1, GLE1, TRIM5, SPATC1L, MIDN, ZNF322, SMARCB1, PLEKHH3, ETS1, LOXL1, BCL7C, EDC4, INSM1, SAMD5, MRPS18A, COL18A1, NFE2L3, HOOK1, FOXK2, GDF6, MYLK3, IFT172, TNXB, LINGO1, SHC2, GPSM3, PHLPP2, CUL1, BCL9L, ZDHHC18, STX3, KLHL21, LPCAT2, MAPK11, GDPD5, MOB3C, PNPLA2, PIGG, RABGAP1L, LAMB1, LRP10, NGFR, MAFA, BAHCC1, NKX2-2, TSEN2, UQCRC1, C1orf159, NBAS, LLGL2, PKIG, ITPRIPL1, PPL, ARHGEF16, COX7C, ALG5, KIF11, STPG1, NPTXR, GPS1, CCDC88B, KRT8, SEZ6L2, SMC4, SLC35B3, C6orf120, THBS4, RBPMS2, UBASH3B, TIA1, RIOX2, SFMBT1, ALKBH1, HPS3, RPL32, ADAMTS8, TRIM47, DUSP9, ACADM, ABR, FXR2, NOP56, SCN4A, PPP2R2C, WDR45, DAPK1, PLEKHO2, ZNF512B, PPP4R3B, NEK1, VCF2, ARL15, SLC30A6, MAGI3, SLC44A5, SRF, CBARP, RPL37A, VPS18, ABHD2, LMNB1, TNFRSF25, HSPB8, NOA1, CSMD2, USP25, TOMM70, SS18L2, SCARF2, EIF2AK1, RTL5, SKIC3, PHF1, SLCO6A1, NPEPL1, PPHLN1, SGO2, KIF21A, NUP107, DUS1L, SPSB3, GLIS2, CCDC106, RNASEH2B, LITAF, CUEDC1, NUP205, NRXN2, TASOR, SELENOM, ATP2A1, PGBD1, FANCD2, PALM, VPS37A, LCP1, DHX16, FAM171A2, MICALL1, PLEKHG5, MAK, CACNG7, ATG2A, TRAM1L1, PINK1, XPO1, FOXO6, SPC24, FAM174B, MAGEB2, PRMT9, MED22, GPX1, MRPS14, TTC31, CLSPN, NELFE, FDX1, CKMT1A, TOP2B, CSDC2, CRMP1, RAPH1, AMMECR1, ZNF263, IL4R, PLIN4, PPA2, CIRBP, TBX2, FAM13B, WDR35, SH2B1, SMOX, BRF1, TXNDC11, NUFIP1, CREBBP, NSUN6, KCND3, SLC39A13, QSOX1, ASPNAT, PDK2, NEURL1, KNDC1, EYA3, CPVL, BMP2K, TP53, FKBP9, ZFPM2, GPSM2, FUT8, ZDHHC6, LOX, PHLDA2, ITPRIPL2, ARHGDIA, NECTIN1, TMEM43, ARSB, CCDC102A, ARHGEF6, TPRG1L, CTTN, USP43, FAM234A, AGMAT, RPP40, ITPRIP, SPTAN1, EMC8, GIT1, METTL13, MCUR1, ATXN7L3B, ZNF337, SHQ1, TTLL4, ATP10D, THAP3, RBM22, GCNT1, ITFG1, NPHP4, RECK, SEC24D, ORC2, RNF150, PCGF2, MMP17, PEX10, STAG1, CPS1, HSD17B4, PSMF1, CKAP5, ZMYM1, ZBTB14, GFPT2, SLC26A11, DNAJC5, SHROOM2, PLCL2, CFAP44, MPDZ, DYNC1LI2, NR6A1, RAC3, CCDC137, SLC66A1, TCERG1, SBK1, FXYD5, TBC1D24, JUNB, ACACA, SESN2, SLC30A10, FIRRM, CHN1, NASP, NKX2-1, COL6A1, INHBE, THUMPD2, DNASE1, RHBDF1, RTKN2, CORO1A, GRIK3, CSAG1, PWWP2B, LHX2, NDC1, LIPE, SPINDOC, DCUN1D3, TRIM13, FBXO31, RAB3IL1, C2CD4C, FARS2, METRNL, NHERF2, ZYX, FBXL14, RBM38, COL13A1, TMEM220, GRINA, REEP6, CORO2B, USP14, TVP23B, MYLIP, PAX2, PCF11, MAP1A, MTSS2, TBP, UAP1, PDE3B, MRPL32, HMGCS1, ITGA1, ACOT13, BFAR, CYP2E1, MUS81, TNFSF9, XRCC5, PICK1, SLC2A4RG, PROSER1, NOL4L, SEMA3F, LTBP3, CYCS, CDYL, PDXDC1, DDX1, SLC1A1, LRRFIP2, UNKL, NR1D1, TMEM134, NUDT3, ABTB2, SORCS1, TLE5, CDKAL1, CRTAC1, NREP, UNC5B, NDUFAF5, COL4A2, SNAPC2, ACADSB, ATG7, LRWD1, ZNF319, TMEM218, XRCC1, BTF3, DDX46, MAP3K4, NR2F1, NUP35, MAMLD1, SLC25A24, BAIAP2, KRT18, RPS13, ZNRF1, ISOC1, WDR17, TRNAU1AP, LGI2, MTHFSD, DPYSL4, DNAJA1, TENT4B, ATG10, SPOCD1, UPP1, FAM20C, FAAP100, COMMD2, VAV2, MSH3, CEP128, OAF, POGK, CDH4, HILPDA, UTP20, HAT1, CLMP, GALNT13, COQ4, NHSL2, THOC7, DLL4, MORN1, PROCA1, SLC12A4, AMFR, IL2RB, DHX57, MGME1, FAM114A2, HAPLN3, EEF1AKMT3, PPWD1, VCAN, ECT2, HACL1, DCHS2, SDSL, STK24, ATP5F1A, NELL2, PCCB, PAN3, ERCC6L, MSX1, NKD1, NOL11, GPRC5C, DHX9, RABL3, SIAH1, NCAPD3, RELA, CENPK, HDAC7, SFPQ, BRD3, ASIC1, CCDC181, NAA20, RBM23, EZH2, SPG7, RNF40, PSRC1, HCN2, PTH1R, IPO9, ATP5IF1, GALK1, KCTD5, C1orf122, SLC40A1, C12orf57, FAM222A, SH3RF2, ARHGAP31, ERLIN1, CSTF3, SF3B6, B3GALT5, RIPOR1, YTHDC2, UBAC2, RTL9, RP1L1, PWP2, IFITM3, CGGBP1, MIPOL1, ID3, ESRRA, KLF8, MYH15, TLR3, TOP2A, ARHGAP6, CDCA7, CNKSR1, RIMKLB, RIMOC1, MSH2, CPTP, PLK4, ACE, B3GAT1, DMRT1, MMP15, TDP2, STK32A, RASGRF2, PYGM, FCHO2, TRA2A, NGLY1, PITPNM1, BAD, TNS2, G3BP1, SLC20A1, EBLN2, ALPK2, KCTD11, SMARCD3, SPAG4, TRNT1, ZNG1B, TRERF1, DEPDC1B, COL3A1, TCAIM, ANKRD42, CNEP1R1, RAB31, ZSCAN23, ACSF2, IFIT1, GAS2L1, LIAT1, RADX, PBX1, GNPTG, BMPER, CCDC122, ELFN2, MCM6, NDRG4, SLC10A3, LIPG, CTSH, OPA3, GTPBP8, MMS19, KIFC2, HGS, AQP3, PLCD3, CSNK2A2, B4GALNT4, SLC7A5, PSTPIP2, KIAA1143, NINJ1, MYB, HOXC11, SIGIRR, DHCR24, GTSF1, RMP64, MGAT4B, LASP1, ATP13A2, BBLN, SIRT7, PGRMC1, SF3B1, TMEM74B, CSK, ASTN1, TMEM8B, SKP2, CFAP45, KIZ, TBC1D3L, RANBP6, SACK1H, FLI1, ARAP1, CCDC126, PEX14, UPF2, RHOC, ERRFI1, RAVER2, IGFBP4, HSPG2, ADM2, VPS45, PPP2R5C, METTL22, NFATC4, SLC9A1, COPG2, EED, LMO2, WNT3A, FBXL19, CARHSP1, RFT1, TSKU, HOMER1, ALMS1, RALGPS1, MED27, CENPL, GRN, EN1, ECI1, CBLN1, NRG4, ASAP2, MFGE8, RTN4R, RPE, TLCD5, CCNL1, FGD1, CYB5D2, POLK, WDR41, CES2, KGD4, LDHB, ZKSCAN2, MT2A, RFNG, ARHGAP17, PTP4A3, NNT, FLRT3, FAM167A, ROGDI, CCDC112, INSYN1, CARMIL2, CEBPZ, TLE3, NCAPH, DLG5, RBMX, ALDH1A3, SLC25A22, HNRNPDL, NIT2, VPS8, KCNAB2, JAGN1, TK2, TRIM68, TNFRSF9, ETFDH, SEC61A1, TMEM167A, TCIRG1, NKTR, MOCS2, ENKD1, ELP4, CBFA2T3, ARB2A, BDP1, GJA1, VKORC1L1, METRN, AQR, LAMC2, KIAA2013, TMEM14C, FLRT1, KCTD17, TAPBP, LGALS3BP, TSLIG3A, XKR8, H2BC12, OSBP, PPP2R5A, QTRT2, RFC3, FDXACB1, L3MBTL4, FBXL16, HSPA4, SIRPA, CD70, BOC, MN1, IFITM2, SETD5, SMARCC1, ASNSD1, COP1, HOXC12, RELT, PTGS2, LRRC47, WRAP73, DUSP5, SOX8, MAP7D1, MTREX, TTYH2, COL6A2, BTBD6, MMP2, MLLT3, PLLP, TRAF3, SLC37A1, GNG4, FEZ1, RPSA, RTTN, FBRS, CAV1, DNA2, STT3A, TKFC, NTN1, PDLIM1, WBP4, SIRT5, ATR, NOTCH1, HK1, COL9A3, UBA6, LAMB3, HNRNPA3, ATG3, RSU1, NEK3, NR4A1, TAOK2, PIGA, REV1, SLC26A4, TDRD3, NEFM, ARMC5, S100A11, CD47, KNTC1, COX20, EPB41, ANAPC1, KIF15, CEP83, ZNF697, MT-CYB, PROCR, MYH11, TXNDC2, GPD2, FANCL, NEK4, CCDC14, FHIP2B, LZTFL1, THADA, SDF4, FANCI, PRR3, ARID3A, N4BP3, SLC66A2, CDK13, SEMA4B, HOMEZ, ABLIM3, DHX38, CCDC40, GBX1, TEPSIN, MAFG, NEXMIF, SDHD, PRSS35, GPT2, ZSCAN31, LYSMD3, TRIM56, PSKH1, DUSP16, TMEM171, PPP1R9B, CBX4, GOLGA5, SLC1A3, SLC44A1, C19orf38, RHOA, AOPEP, KXD1, DCBLD2, MT1F, ADGRB1, EXOC2, SLC39A10, GOLPH3L, RASSF7, LHX1, ZNF391, B3GAT3, ADCK1, BCKDHB, POFUT2, UNC13B, CIT, PGAP6, PASK, RBFA, GLI4, MGAT3, PRKAB2, DEF8, NBL1, TMEM222, HIC2, TMEM14B, SERPINH1, SYTL2, EXTL2, RPA1, CD151, SGSH, HDAC3, SERINC2, GORAB, RILP, IQGAP3, ANKMY2, TARBP1, GYPC, ANKRD13D, RPIA, CCND2, CMTM4, RPS27A, PTCD3, ZDHHC7, SLC35C1, CARNMT1, AKTIP, CASKIN1, RPRD2, OGFR, PIGM, SQSTM1, RAB36, ANK1, IRX6, MCRIP1, NAA50, PDCD6IP, PITPNM3, ALX4, GRAMD1B, GPR19, CHPF, MAP3K11, TIPRL, CALD1, XRCC3, WDHD1, CBFB, CHST8, CHKA, GABRA2, FADS3, TRIM59, HMGN3, VASN, ZFYVE26, TP53I13, TBC1D4, LRRC56, LBX1, SPHK1, MAN2A1, MRPS25, PTTG1IP, SLC3A2, HLA-DPA1, TMEM250, ROBO3, BCAR1, CFAP53, CFAP119, ADAMTS10, CHMP1A, ENO3, P3H3, LIG1, LRRC4B, CRABP2, NACC2, HOMER2, EHBP1, CHRNA4, OBSCN, SSR3, PRP4K, ADCY7, DOK4, PCYT1B, IGSF21, REEP1, TRNP1, MMP11, PSIP1, PCNA, CAPRIN1, JHY, DZIP1, DPH3, DENND6B, C1QTNF1, NEBL, PHACTR3, PLXNA2, KIAA1328, CALHM2, WDR27, SYNJ2, PIK3R3, CSRNP3, MVP, LIMD2, ZW10, KCNQ2, MMP13, ELFN1, NLRX1, EHD1, DHRS3, STT3B, CACNB1, ZDHHC14, LRRC8B, PPM1M, THUMPD3, NOVA2, SDC4, RAPGEF6, HES6, RAD18, REEP4, GFER, R3HDM1, C1R, PYGL, ACOT7, HSD17B7, DMTF1, SYP, HAP1, MAPK8IP3, NUP42, LRATD2, CRYBG3, NVL, PLA2G15, DCP2, TMEM260, SEMA6B, ISG20, DDR1, FOXP4, NME6, BUB1B, RBM6, CKMT1B, AGAP2, INPP5J, SLF1, SLC25A45, UBP1, TMEM131L, STUB1, KCNA3, HADH, CDR2L, LIX1L, ANTXR1, AP3B1, DIS3L2, IQANK1, RBFOX3, CLU, SEC31A, SENP7, SMYD3, SERPINB8, PRDM16, KCTD13, PMS1, CDIPT, C1S, COL11A2, AP3S1, SORBS3, NATD1, COG5, LAMTOR1, PRUNE1, E2F2, TUBA4A, CHST15, ABCD3, NLRC5, SCART1, SPRYD7, ITGA7, EEF1A1, SPATA2L, CLN5, PKP4, GATA4, LUC7L2, GATA2, KLK14, SPC25, TSR3, PPIA, NAA60, RGP1, FOCAD, EPHA2, RUNX1T1, POLR1A, ARHGAP35, FZD10, NUPR1, CEP192, HEXD, SARDH, USP11, CHD5, FGFRL1, ZNF500, IRAG1, UBE2L6, TRIB3, EXOC6B, CDIP1, MAP3K3, TNFRSF1A, FBLN1, CKAP2L, SMCR8, ARHGDIG, GTF3C5, WFS1, OSGIN1, PGF, EIF4EBP1, SCN4B, ATP6V0D1, CYP1A1, COQ2, STK32C, RNF130, CCT4, ELOB, SCAPER, MIEF2, CHMP3, TNIP2, ANKS3, FMNL1, ZFYVE16, MAGEA10, NLGN1, CD83, CAPN1, PCK2, NKIRAS2, MAGEA12, ELP1, GRIN2D, PARP9, TMEM132E, ATOH8, SH3BP1, IL6R, NAT10, ASCC3, LRPAP1, ADAMTS3, TRPV2, RAP1GDS1, CEBPB, TRIM35, GHR, RPL15, PRDX6, MCAM, FLT3, MT-ND4, EIF4EBP2, ZNF852, BBS9, PANX2, IFI44L, GAREM2, GHDC, RPS8, PDE9A, KLHDC4, CIP2A, TESC, TMEM47, BLM, SYT11, BAG3, TENM1, USP36, RPL24, RPL31, ECI2, SLC7A8, SPNS2, MAP3K5, ZNF251, PTPRE, ANKRD27, SIVA1, IGHMBP2, MFSD2A, TGFB1I1, ARFRP1, ZWINT, RPP25L, PPIP5K2, SYCP2L, ITGB4, ST3GAL4, ERBIN, RRM2, C8orf34, TRAIP, FURIN, CCDC66, WDR45B, KIAA1549, EEF1B2, ELOVL5, HPF1, HOXB7, CARD8
Column: 13073_2024_1339_MOESM3_ESM.xlsx-Table_S7_DEGs_vs_ChIP-seq-Unnamed_13

Paper: PMC11137988 (part 1 of 3)
